Gene lists read by software from the paper's tables and supplementary files (Rummagene). Names were converted to human gene symbols, whatever the organism studied; row order is not kept.

Genes (472): NECTIN4, F5, CYP2C9, CFHR4, KCNT2, UGT2A1, ATM, ACTG1, KCNQ1, COL1A1, COQ2, CXCL8, CACNA1C, CNR1, PDE4B, BCL2, DROSHA, ABCG1, OPRK1, TANC1, GRIN2B, HTR2C, SH2B1, NAT2, EDN1, DPYD, PNPLA3, PRRC2A, HTR7, TP53, GLP1R, FBXL19, SLC19A1, ACSS2, MUTYH, HOMER1, ERCC2, LPA, AQP1, TH, NCF4, DAPK1, GCLC, PIK3R2, ALOX12, HSPA1L, C6orf15, TNFRSF11B, FTO, FKBP5, VEGFA, FLT3, FUT2, HNMT, SUGCT, KCNQ5, PTGER3, TAB2, TBXA2R, IKBKB, EPHA5, FOXO1, FSIP1, IRF6, ARRB2, SLC28A3, SLC28A2, MUCL3, MTHFR, FIP1L1, RELA, FGD4, SULT1A1, PTGER2, C3, TAS2R16, PPARG, GRIK3, CELF4, PPCDC, ABCB5, GNB3, NOS3, NR1H3, CEP68, SPG7, ALG10, SLC31A1, TLR3, AGT, DBH, UGT2B7, PARD3B, OCRL, SFRP5, ESR1, XBP1, SREBF1, SERPINA5, SLCO1B3, KCNH2, FOLH1, ERBB2, DTNBP1, GAL, OPRM1, MTR, AGBL4, CRTC2, CHRNA5, ABCC5, UGT1A8, NOTCH4, CRYBG2, ADRB1, EIF3A, GABRG3, NFATC2, APOE, TYMP, ADORA2A, AQP2, NFKBIA, SLC22A7, SLCO2A1, IKBKE, PLCG1, POLG, ENOSF1, SLC6A3, CYP3A5, CFTR, DHFR, SOX10, XPC, SLC12A8, NOS1, ADRB3, ZNF568, PIK3CA, PTGS1, RGS2, ZNF804A, IRS1, IL4, GRIA1, SERINC5, ABO, TACR3, TRAF3IP2, RABGAP1L, ABCC11, CAT, ACYP2, MCOLN1, UGT1A7, FCER1G, CYP1A2, CTLA4, RAC2, F2, PNOC, XPO1, PDE3A, APOB, TYMS, MSH5, TNF, RXRA, MAP4K4, PLA2G4A, EGFR, ATP7B, SLC30A9, LRP2, TCF19, GSR, RRM1, CNIH3, ADRB2, ARID5B, MYD88, MTHFD1, UGT1A3, MME, NUBPL, DCK, MAFK, CYP2D6, RBX1, KDR, ANKS1B, TAPBP, PROX1, CHRNA3, DGKB, CYP2E1, KCNMA1, PSORS1C1, EPHX1, ARID4A, THRA, DDC, EXOC4, ETS2, LGALS3, SULT2B1, CCNK, RPTOR, TGFBR2, ABCC10, GRIA3, GSTM3, CHST1, SLC22A16, FOXF2, MAP2K4, EHMT2, ALDH1A1, DRD3, DRD2, KAT2B, TOP1, UGT1A9, NR1I2, PRKCA, IL6, COL26A1, ABCC2, PPP2R5D, CRHBP, FAAH, ABCB1, SLIT1, GGH, POLR3G, PLIN1, ADGRV1, OPRD1, SLC22A12, SLC22A2, PLEKHH2, OTOS, GABRA2, SEMA3C, CCND1, SLC10A2, BDKRB2, CTNNB1, CTH, CYP2C8, XPNPEP2, CHRNB4, HSP90AB1, SLC6A4, BCL2L11, REN, CYP1B1, BCHE, VDR, CUX2, KNG1, SLC6A5, SCNN1B, TOP2A, ADCY9, SERPINC1, IL23R, SOD2, GSTA1, LTC4S, PIP5K1C, SLC39A8, BMP7, AMPD1, ADGRL3, ATP7A, PTGER4, RIPOR2, GATA3, SLC28A1, CHRNA4, SCN10A, HTR1A, SLC7A5, MC4R, NOS1AP, IL12A, MEX3C, PERP, ABCC6, CYP24A1, CDA, CAMK1D, SLC22A5, GIPR, SLC29A1, CHST3, GRM3, HSPG2, ERCC1, PTEN, XRCC1, NR1H2, KCNIP4, ATAT1, HMMR, MUC16, CBR3, TCF7L2, HLA-DRB1, COMT, F11, PPP1R18, CES1, CYP19A1, LEPR, ADH1B, CAPN10, GABRB3, SLC4A8, LEP, XDH, GCKR, ESR2, INSR, ABCG2, CERKL, DRD1, CYP2A13, IDO1, NCOA1, PEAR1, PTGES, CCHCR1, CYP2A6, UGT1A1, CYP27B1, HAS3, ATIC, GRIN1, POM121L2, HLA-DQB1, HRH1, VKORC1, PTGIR, G6PD, CSNK1E, ITPA, ALDH3A1, DOCK8, TPMT, TGFB1, IMPDH1, CLCC1, CSRNP3, CBR1, SLC6A12, TSC1, CYP2C19, GSTP1, ABCC4, SHMT1, CAPG, UMPS, IL16, SAMHD1, PMCH, SYT1, CYP2J2, RYR2, PPARA, MTRR, KCNJ11, CHRNB2, ABCC1, ADH1C, POLR2A, HNF4A, SLC22A1, NRG3, CYP2B6, GNL3, TBC1D32, MDGA2, THBD, HLA-DPB1, PTGS2, PDYN, BACH1, ALDH2, CHIA, DOK5, SLC18A2, IL13, HTR3B, XYLT2, ADORA1, TBC1D1, HTR2A, PIK3R1, DAOA, POU5F1, THSD7B, BLMH, GALNT2, PACSIN2, C8orf34, INSIG2, EYS, DPYS, SLCO1B1, TACR1, PRKCE, HMGCS2, PAPLN, ARHGAP28, TNRC6A, ZBTB22, GSTT1, CPA2, TBXAS1, TNFRSF11A, IL1B, CCL11, PRKCB, E2F7, IL10, RARG, PIGB, ZNF165, EPHA7, KCNE1, LIG3, GNMT, HLA-C, DPP6, ACE, FOXP3, CADM2, NT5C2, RYR1, NR1I3, FDPS, APOC3, ABCC3, WBP2NL, CYBA, SACM1L, NOS2, CYP3A4, PICK1, NTRK2, SERPINE1, UGT1A6, TP53AIP1, CYP4B1, CACNA1S, SLC16A5, CYP2F1, VAC14, GRK4, CDK1, BDNF, HLA-B, EYA1, NUDT15, KCNJ1, AGTR1, CEP72, HTR1B, TLR4
Column: mmc2.xlsx-Table_S1-Unnamed_3

Genes (10): NUDT15, CYP2C9, UGT1A1, G6PD, TPMT, CYP2C19, CYP2B6, NAT2, CYP2D6, SLCO1B1
Column: mmc3.xlsx-Table_S2-Unnamed_3

Genes (331): ABCB1, TOP1, ACYP2, SLC28A1, SLC12A8, SLCO2A1, BCL2L11, DRD2, AGTR1, PPARG, FKBP5, BMP7, CDH13, GGH, HTR7, CYBA, UGT1A6, KCNJ1, THRA, IKBKE, PIGB, KCNQ5, MAP2K6, SLC22A12, RRM1, APOB, FOLH1, CBR1, KCNE1, IL23R, CTNNB1, INSIG2, RXRA, CCNK, PTGES, SERPINC1, CYP1A2, ADORA1, SLC16A5, FTO, CUX2, CYP2J2, NOS2, CTLA4, SOD2, WBP2NL, PLA2G4A, DPYS, KCNIP4, HSPG2, BACH1, SLC18A2, DOK5, TYMS, IL12A, ABCC2, PTGER4, ETS2, TPMT, UGT2B7, MTRR, MC4R, ABCC1, IL10, PTGIR, ALOX12, VKORC1, ADRB2, BDNF, MTHFD1, CNR1, UMPS, NTRK2, SERPINE1, AGT, TACR3, PDYN, SERINC5, EYS, PPP2R5D, SLIT1, THBD, IRS1, LEPR, DAPK1, CHST1, RIPOR2, CAT, VAC14, ADRB1, COL1A1, NECTIN4, ERCC2, POLR2A, CHST3, TYMP, GALNT2, HMMR, ZNF804A, TBXA2R, GRK4, CCL11, OTOS, MAP4K4, CYP2B6, CDA, SLC22A2, APOC3, EXOC4, TLR3, GRIN2B, APOE, SLC29A1, ADGRV1, ABO, CAPG, FSIP1, MYD88, ZBTB22, SPG7, CELF4, ARRB2, HNF4A, TP53, DRD3, WWOX, PPARA, ABCC5, NOS1AP, IMPDH1, GSTA1, PLCG1, TGFB1, SACM1L, ESR1, CYP2C19, TACR1, MCOLN1, ITPA, PRKCA, SLC31A1, PTGS2, NUBPL, PPP1R18, SLC28A3, XDH, AGBL4, COMT, CYP3A4, EGFR, IL1B, SLC28A2, TH, GABRG3, CYP2C8, HSP90AB1, POM121L2, IRF6, LEP, CYP3A5, NCF4, SLC6A5, XRCC1, CYP2C9, C3, CBR3, SLCO1B3, CHRNA3, SLCO1B1, ADRB3, OPRK1, CNIH3, PAPLN, SREBF1, ATIC, HNMT, GSR, GSTP1, TCF19, NR1H3, TAB2, CCND1, DHFR, PRKCB, HLA-C, SULT2B1, IDO1, SLC7A5, PACSIN2, PLEKHH2, HMGCS2, TSC1, VEGFB, TGFBR2, ERCC1, PARD3B, CHRNA5, HTR2A, CYP2D6, ATAT1, SLC22A7, MME, FOXO1, PERP, DOCK8, ANKK1, EPHA5, CACNA1C, GCLC, DGKB, HLA-DPB1, HAS3, ABCC3, COL26A1, RARG, NT5C2, ZNF568, MSH5, OPRM1, CTH, TCF7L2, CYP2E1, FBXL19, NR1I2, EPHA7, FGD4, VEGFA, BCL2, CRTC2, GABRB3, CYP4B1, LPA, DROSHA, MTR, CEP68, RELA, MTHFR, CYP19A1, EPAS1, INSR, ABCC11, CEP72, PNOC, KAT2B, NUDT15, SEMA3C, SLC30A9, CLCC1, CES1, UGT1A9, POLR3G, XPC, LTC4S, ATM, NOS3, MUCL3, KCNMA1, SLC19A1, SERPINA5, UGT1A7, SHMT1, COQ2, ARID5B, PTGER2, TNFRSF11A, RYR2, PRKCE, SCN10A, PIK3R5, DCK, PIK3R2, PROX1, SLC22A16, UGT1A1, CYP24A1, CHIA, VDR, PEAR1, DBH, ALG10, UGT1A3, GNB3, ACTG1, IKBKB, FIP1L1, ADAMTS18, ACE, HTR1B, KCNQ1, CYP2F1, BDKRB2, LRP2, MDGA2, NRG3, HLA-DRB1, GRIA1, KCNJ11, ABCG1, ABCC4, SLC22A5, MAFK, CRYBG2, NAT2, TLR4, PMCH, ABCC6, SH2B1, FAAH, PRRC2A, MUC16, TP53AIP1, ADORA2A, NR1I3, XPO1, SLC6A12, TNF, FLT3, GRIK3, CYP27B1, DPYD, UGT2A1, SLC10A2, HTR3B, ENOSF1, CCHCR1, ABCC10, POLG, BLMH, ABCG2, ATP7B, NFKBIA
Column: mmc6.xlsx-Sheet1-Unnamed_4

Paper: PMC11465127
